Paper: PMC11255270
Source: Rummagene, which extracts columns of genes from supplementary tables. Genes are given as human symbols even where the study used another organism, and not in the table's order.

Column: 41537_2024_Article_484.nxml-Table_1-Gene_name; 41537_2024_Article_484.nxml-Table_4-Key_targets
Genes (10): PVALB, VEGFA, KCNA2, PPARGC1A, SCN1A, ATP2B2, APOE, KCNA1, GRIN2A, BDNF

Column: 41537_2024_484_MOESM3_ESM.xlsx-Sheet1-Table_S1_Detailed_information_of_PPI_network_of_160_common_targets; 41537_2024_484_MOESM3_ESM.xlsx-Sheet1-Unnamed_1
Genes (107): PTPRD, TNFSF10, GPX3, RB1, MAP2K1, DAOA, CHI3L1, KCNQ5, KNTC1, KCNIP3, GFRA2, IDO1, SH3BP5, SEC23A, CARTPT, USP18, RASGRF1, SLC1A4, PLCB1, FARSB, SLC24A2, MAPK8, NKX2-4, PVALB, CCNC, NPTX2, BDNF, TSNAX, SLC8A3, HS3ST4, TMEFF2, SLC17A6, CDADC1, GOLPH3, SST, PANX1, IGLL5, IFI44L, SLC35F1, PPP2R2A, SLC25A12, TREM1, HIVEP2, SLC6A11, ZWILCH, FAM133B, DCTN1, PPARGC1A, DCTD, CSF1, ETS2, VIM, WASL, MTMR2, SYNJ1, HLA-DRB5, KIF3A, VEGFA, MYL6, CEP170, ADCY10, OLR1, PCDH7, TGFB2, PRKAG3, FBXO9, NEFH, RSRC1, GJA1, KCNC2, KCNV1, ZDHHC17, SCN1A, SLC38A2, NR4A2, KCNA1, CDH12, ABCA13, OLFM3, RGS4, SEMA3E, DECR1, GMPS, NTNG2, APOE, BCL6, OPCML, NTNG1, RPSA, INA, HTR1F, SEH1L, FBXW7, FBXO11, ATP2B2, ATP6V1C1, CAMK2B, KCNA2, ENSA, UBLCP1, NLGN1, RORB, UST, CCL20, SAMD9, GRIN2A, TXNIP
